Paper: PMC9705152
Gene lists read by software from the paper's tables and supplementary files (Rummagene). Names were converted to human gene symbols, whatever the organism studied; row order is not kept.

Column: ijsc-15-4-384-supple.pdf-0-Genens
Caption: Relative gene expression was calculated using the 2−ΔΔCt method. Primer sequences are listed in **Supplementary Table S1**
Genes (6): DMP1 GAPDH SPP1 RUNX2 DSPP BGLAP
